Gene lists read by software from the paper's tables and supplementary files (Rummagene). Names were converted to human gene symbols, whatever the organism studied; row order is not kept.

Genes (21): BAX, SLC23A1, TFPI2, DNMT1, TCEAL1, HMBS, TET2, PMAIP1, SLC23A2, TIMP2, SLC2A1, BBC3, TNFSF10, BAD, DKK1, DNMT3B, TET3, TET1, SLC2A3, DNMT3A, ITGA4
Column: kepi-15-03-1666652.nxml--Target_gene
Caption: form of double-stranded DNA. An overview of the analysed target genes is given in **Table 1**  Primer sequences for the RT-qPCR14-3-3sBADBAXDKK1DNMT1DNMT3ADNMT3BGADD45aGLUT1GLUT3HMBSITGA4NOXAp16p21p27p53PUMASVCT1SVCT2TET1TET2TET3TFPI2TIMP2TRAIL

Paper: PMC7028341
